Paper: PMC12582692 (part 2 of 3)
Source: Rummagene, which extracts columns of genes from supplementary tables. Genes are given as human symbols even where the study used another organism, and not in the table's order.

Column: medi-104-e45093-s001.xlsx-Table_S1-Unnamed_1
Genes (2061): SAYSD1, TNFSF13B, KIT, CLEC1B, MPZL1, LCN1, BPI, COL10A1, NME2, LTA, HIBCH, COLGALT1, CHGA, CD5L, DCTN2, CHAD, PGLYRP3, MAPK12, ALDH5A1, ST8SIA6, DTYMK, RSPO4, FIS1, HTN3, IL27RA, ACAN, HEXB, TFPI2, PPP1R14A, FAM162B, MAN1A2, DHH, SDCBP2, CD248, RAB4A, BMPER, SPON2, SMIM13, SULT2B1, APOB, APOA1, WFDC1, LILRA2, C1QTNF5, RAB22A, NTN1, CFI, STARD5, DDOST, SFRP4, BTN3A1, TNFAIP3, IDUA, DDT, C4BPB, CNP, PLAU, HOMER2, APOC3, TSG101, IL12B, PCSK2, NT5C2, NDRG3, TNXB, DEF6, HTRA1, HBB, DBI, CSGALNACT2, SPON1, HHIP, ADH7, ROR2, VIT, SUMF1, WFDC2, MMP2, CETN3, KPNA2, CNN1, LCT, ILK, CCL25, HTR6, OLFM2, GZMB, GAA, SERPINE1, ISLR2, ASIP, TWSG1, IFIT3, SOD3, CLSTN3, PGLS, FCRLB, CA3, TMEM106A, SST, AS3MT, AZGP1, RBP7, MINPP1, C2, AK5, BTLA, IL1B, EFHD1, C3orf18, IGFBP5, SELPLG, CNPY3, CTSB, ARL1, DEFB113, GNLY, GAS1, BCL2L10, HSPB1, IL22RA2, TFF1, UGT1A6, PDGFRB, COMP, CSRP3, SERPINE2, NTF3, PLXNA1, GAL3ST2, TGM3, ATRN, CRISP2, PSG9, LRRC4C, PPIH, PELO, TNFAIP8, PI3, THBS1, ITIH5, DPT, BST1, CXCL5, WWOX, PEBP1, SEPSECS, PNLIPRP2, LRRC52, ITIH4, TPD52L1, CBR3, FLT4, SPINK6, ANG, IL33R, LTA4H, SERPINB8, RAB27A, CPB2, DLL3, USP8, ACP6, MATN3, IGFL3, FJX1, KCNAB2, YBX2, PTGR1, DNAJC11, CHIT1, CD200, HAAO, VWA1, ANPEP, FBXL4, CCL21, FCN1, ENPP5, IGLL1, RNASET2, UCK2, GALP, UBXN2B, RPS3, FCER1A, UGT1A1, NAGLU, VAT1, REG1A, F10, PTPRS, FLRT1, CHGB, CRYBB1, LPO, B3GNT8, CLEC3B, SIGLEC1, CD7, CLEC4C, NIT2, RABIF, MATN2, GLRX3, RNF149, RSPO1, SIGLEC6, LRIG3, TPMT, IL6R, BOLA3, SERPING1, RRM1, ENO2, PTGFRN, ACTN2, AKR1C3, HHLA2, CCDC126, CR2, MMP19, ADAMTSL1, MAPK9, ZFAND1, DNAJC10, SOD2, SCARA5, B4GALT6, PGM1, STAMBPL1, MTHFSD, CHRD, CD164L2, GLRX, SMPDL3A, F5, TXNL4B, S100A14, PHPT1, ART3, COMT, CFD, AOC1, MXRA8, COMMD1, CFHR5, PRKCA, KYNU, FOLR2, COL3A1, CFHR3, PRPSAP2, SERPINB1, FASN, DPEP1, UNC5C, ATP1B2, GLIPR1, LYPLAL1, DAPK2, EVA1C, ANTXR1, OMG, LRP11, INTS3, TNFRSF1A, TAGLN2, KLK12, MYOC, MRC2, TMEM9, NCF2, NXPH2, SEMA5A, DES, ALDH1A1, DCUN1D5, THG1L, ANGPT2, NDUFB4, RBM24, C1orf198, ACE, ENPEP, DEFB4A, CTRB2, CGB2, GP1BA, ADK, CSF1R, RPIA, TCEA2, FAM171A2, GLO1, SERPINB13, DAPP1, EYS, ROR1, LGMN, GGH, RBP1, PAM, MLN, NRP2, SDSL, KAZALD1, CD4, KNG1, INPP5B, IGFBP6, SNCA, FGFBP1, PRKCB, VASN, TNFSF18, PLOD2, PRLH, MYB, ERBB3, FAIM, FAM151A, NAAA, YEATS4, IL17B, SERPINF2, FLRT3, TMEM190, PDE5A, IL15RA, CCL7, RPE, OBP2B, CD59, PRDX1, PTGDS, CFAP45, SHMT1, FLT3LG, SHH, RAD23B, COL18A1, EVL, CRTAC1, SERPINA10, OPCML, MCF2L, SNX7, KLK3, TESC, GLTPD2, UCMA, MTHFD2, TBCB, PSMD9, REN, ADH6, DEFA5, FKBP7, GNPNAT1, STAT3, PROK2, IGFLR1, NFASC, CX3CL1, PPCS, H6PD, NQO2, PTK7, MDM4, GMPR, SAR1A, C4BPA, ITPKA, CPNE1, SMARCC1, VTA1, STC1, S100A10, BCHE, SAA2, CNTN5, FUT5, IL17RA, REXO2, CRH, CYTL1, PPP1R8, TGFBI, IL25, EXTL2, RNF13, LILRA4, PDZK1, RAB26, TINAGL1, DTD2, CST3, APOF, PDIA5, ITGB5, MGAT2, ITPA, SPINT1, EFNB3, PRSS8, IL36R, APOA2, POFUT1, PDCD5, NCR2, SEMA6B, BID, DCLK1, DYNLT1, IL1R2, GNMT, SLC5A5, CCL14, IGLON5, RPS6KA1, MPO, PAICS, CTSD, FER, EGF, MVD, IL17F, NRP1, GRHPR, SERPINH1, SLC35G2, DNAJA4, CBL, MRPL21, CASQ1, UBLCP1, BDNF, SDC3, IL17RD, ADAMTSL2, PTX3, TXNDC15, B4GALT2, IL22RA1, RBP4, SAA4, LYG2, C1QTNF3, TRAPPC3, AMY2B, TNFRSF17, NQO1, UBE2E1, CALCOCO2, SEMA7A, NT5C3A, SH3GLB1, EPYC, SPATA20, CD46, TPST2, ANXA4, EMILIN3, SLC30A3, AMY2A, SERPINB4, DPP10, RAB5C, MGAT1, AKAP7, CBR1, ANXA1, UNC5B, NELL1, IL2RB, CA12, C1RL, SELE, CHST2, PROK1, CRABP2, PDE11A, GLB1, NLGN1, A2M, DCTD, TSSC4, ST3GAL1, INHBC, LTF, RTP4, EPO, MMP12, PRSS57, SIAE, TG, SLAMF1, SERPINA3, APOA4, PKP2, BMP10, LSAMP, FBLN5, MMAB, WNT10A, RGS21, TFPI, TLR5, EFNA5, S100A2, NRCAM, CD36, WRNIP1, SPACA3, HAMP, LRP8, AGER, SEMA3C, LGALS2, HAVCR2, CRADD, ROBO2, RALB, NFKB1, SCG3, XRCC4, TBX5, GDF2, ICAM3, PSD2, F7, RNF43, FGR, PSMD11, CSK, ADAM22, KLK11, KLK8, CNTN2, PARK7, KLK7, BPIFB1, CXCL9, RAF1, KLRB1, RHPN2, MANBA, MUSK, RGMB, NMT2, EPB41, CRYGD, VTN, NAGPA, NPW, MTX2, RGMA, ESAM, PCDH9, SYK, CR1, SH3BGRL2, OXT, ADH4, CRLF1, EIF1AD, CDH5, HSPA6, TES, CRTAM, CAPN2, CHI3L2, DUT, ECE1, FCRL6, POLI, ARL8B, MTHFD1, CREBBP, GHR, PROC, OMD, MANSC4, GZMA, EPHA4, THBS4, GFRA1, PNPLA2, FGL1, PCSK7, CTSO, CELA1, FARS2, APOL3, ZPLD1, GSTO1, FOLH1, IAPP, THSD1, IGSF3, ADH5, FCN3, CXCL17, MST1R, PRSS3, GRB10, HBZ, POMGNT1, AFM, HS6ST3, GM2A, PSME1, ULK3, NHEJ1, ANGPTL1, IGF1R, CCL22, WNT5A, PTPRJ, ANGPTL7, IDI2, CDSN, ASF1A, BET1L, RELT, NRBP1, CBLN1, HNRNPAB, ICAM1, TGM2, BOLA1, KPNA6, TMEM132B, DNAJB4, SPHK1, GALNT16, DTD1, CCDC80, CFB, GSTP1, LMAN2L, S100A4, HSPA1B, MSR1, AGT, PCOLCE2, HPCAL1, NT5E, S100A6, TYRO3, SPINT3, PDGFA, PLEKHA7, RSPO3, ENTPD3, CLMP, IL7, SSR1, HPGDS, UBASH3B, BRPF1, BDH2, PRSS35, INSR, CDHR5, BPHL, LILRB3, IGFBP3, CNRIP1, CD14, CNTN4, RHOB, BRSK2, AK4, MAP1LC3A, OAF, ESM1, RGS8, WNT3A, SYTL1, CLK2, ERAP1, CYB5D2, EPHB4, ICOSLG, EGLN1, TNFRSF19, CD48, HMBS, ATF6, APRT, RPA2, JTB, SIRPA, EDIL3, GBP1, CD247, TIE1, DLL1, POLR1C, CPN2, POGLUT1, RMDN1, CCDC167, FOXG1, TPSAB1, THBS2, EVA1B, HPSE, KLK14, CES1, LGALS4, ALDH3B1, TTC9B, LCN2, FAS, HSPA1A, SNAPIN, LRRC15, MAP1LC3B, GCKR, EMC1, BGLAP, APOE, KREMEN1, PKM, LTAP1, MFAP4, HOPX, MAPK3, PMM1, CXCL16, VEGFA, GPNMB, NPTXR, GKN2, B3GALT2, CYB561D1, TIRAP, PLA2R1, PPA1, CST7, SERPINA11, PIANP, SIGLEC8, SEMA3E, AGRP, FGF2, FSTL1, FCGR3A, C1QTNF1, NMRAL1, MGAT4B, RNASE4, APOC2, GALNT2, APOD, EIF4B, HSD17B14, PLXNB2, MAN1C1, PTGES2, ANXA5, CENPW, CHMP2B, SNX8, CASP3, TIMP4, CSF1, GRB14, LEFTY2, PF4V1, CTRB1, GDI2, CLN5, CLSTN2, MRC1, B3GALT1, HP, LRRC3B, PPFIA1, TEK, TIGIT, MCL1, DSCAM, TGFBR3, APOH, MAP2K1, RGS1, SERPINF1, FUT8, FUT9, ENTPD6, CD1D, G3BP1, DECR1, DKK1, CCL3, EFEMP1, FCRL4, ZYX, EPHB2, CA1, VPS26A, MFAP2, NME4, CAT, ROBO1, UXS1, CD8A, ADPRH, CPZ, CD244, SPAG11B, BRDT, SFRP1, RGS4, TPM4, IDI1, CST4, ADIPOQ, ADH1B, PKDCC, ADH1A, APOBEC3G, MCEMP1, CST5, COL1A1, C8G, CCM2, IGSF8, SFTA2, NAGK, KIR2DL3, C1orf162, GATM, SLITRK6, MREG, PDK1, CLCA2, KL, FAM171B, ODC1, CD47, ETFA, STIM1, IGF2R, BPGM, PPP3R1, GLT8D1, MYOM3, PLXND1, COL2A1, CFHR2, HAGH, RAP1GDS1, HGF, LOXL3, ABLIM3, INHBB, FCGR2B, PROS1, ARHGEF2, NUDT9, LRRN1, FHIT, AIF1, NPPB, CST6, KISS1, CLIC5, FAM3D, PGLYRP1, LRFN1, DKK4, CD163, EPHB6, CRISPLD2, CTSG, RNF24, NT5C3B, SMOC1, PDE4A, HBQ1, TEC, S100A12, TLL1, LEMD1, ZP4, GSTA1, TMEM87B, ECHS1, TSTD1, LYPD3, KLK6, CTSV, VCAM1, C1orf210, SFTPD, ARPC3, FXR1, OSBPL9, NSFL1C, RIPK2, CACNA2D3, TARDBP, MLF1, AGA, CDCP1, OLFM1, NPNT, PREP, TIMD4, CHST15, CEL, CLSTN1, PLCG2, SEZ6L, LEPR, GUCA1A, SNAP29, NUDCD3, CFL2, AMBP, TXNIP, PHGDH, GPC5, ACVR2A, VEGFC, SNPH, NSF, RAB3A, TXNDC5, APP, CYB5R2, PKLR, RBM17, PCNP, FCGR2A, CHST9, GSTZ1, USP15, C1orf115, PRTN3, CHST4, PYGL, SLAMF6, CHST11, TFF2, SIRT3, PPT1, GUSB, TAPBPL, BCL6, PCSK1, NCAN, IGFALS, TNNI2, CILP2, CAMK2D, OXSM, ASPH, COX7A2L, OLFML3, ANXA7, ACAT1, CA8, PALM, RETN, FAH, PIAS3, PLXNC1, IQCF3, ENTPD5, LILRB2, C1QTNF9, ENDOU, SUMO3, FAM20B, SMYD2, PRND, COLEC10, TREML1, HMGA1, GNGT2, SERPINA4, EPHB1, LGALS3, CA6, MGP, UBA2, CXCL12, B4GALT7, FOXO3, CRELD1, TMEM132A, SCMH1, PECR, GMPR2, KLB, PNLIPRP1, AKR1A1, HERPUD2, SRI, CDON, PCBD2, BOC, MPPED2, CRKL, RCN1, DLL4, LSM4, IGDCC4, TAC1, HNRNPH1, ANXA2, ACAA1, ANXA9, PRDM1, NOG, TGFBR2, QSOX2, KIR2DL1, PSG11, KLKB1, IFNL3, LDHB, PFKM, COL15A1, TLR2, SMPD1, SRA1, SLITRK5, MDK, NEO1, RAB21, CD68, EIF4EBP2, VWC2, IL10RB, SYNCRIP, SIGLEC7, CCL19, SYT11, DNASE2B, TNFRSF21, RFK, GALNT13, NMNAT1, AKR7A2, KLC1, RRM2B, REG4, RECQL, MTRF1L, CRIPTO, GXYLT1, SLITRK1, HGD, GCA, SELP, CA11, FKBP4, CA10, CACYBP, NTN4, LILRB5, CD274, MMP8, PGP, PPIC, CCL11, LACRT, PLEKHA1, STX8, SH3BP2, TLR3, LRPAP1, SEMA3G, SPOCK2, FABP2, HMOX1, RFESD, GPC6, TGM1, CD55, ENPP6, CD58, TGM4, PGAM1, TNFRSF9, IL19, FUT3, ISOC1, BMP7, SCUBE1, ICAM4, PDGFRA, ITLN1, ART4, PLA2G2C, COL28A1, RCAN1, IL1R1, SERPINA12, PRCP, ANXA11, MYOM2, TNFSF10, FABP1, DHPS, HAPLN1, TOPBP1, OLA1, NCR3, S100A11, LBP, LMAN2, TRDMT1, GABARAPL2, PTPN9, SPINK4, A4GALT, VWF, MMP14, PRG3, ALPL, IL22, RNPEP, FKBP1B, LHB, EFNB2, DNER, MAPK8, JAG1, IER3, ECH1, HTATIP2, PXDN, PRSS1, CASS4, POSTN, ACADM, SPINK5, NRSN1, BTD, GPT, LILRA6, SPINK7, PTN, ASAH2, EPHA10, AP1G2, GC, SYT2, AASDHPPT, CINP, GUCA2B, HDHD2, LAYN, TCN1, LGR5, VAMP3, C3, SIGLEC9, NAB1, PGM2, PLA2G2A, TMEM106B, MDGA1, FGG, MMP7, BLVRB, LY9, PSG4, PNKP, FTCD, TRH, MSMP, ANGPTL4, SLC26A11, HSP90B1, SKIL, PIM1, POFUT3, IGFBP2, ADM2, SLAMF7, THYN1, PEAR1, TMEM132C, FCRL3, CSNK2B, CCDC50, FAHD1, LANCL1, SEMA6C, PYCR2, TNFRSF11B, GSTM4, DLK2, CXCL11, CD300A, YWHAB, GCLM, CHI3L1, AKR7A3, MAP3K3, CROT, BCAT2, QDPR, S100A7, PLA2G7, LIPN, DGKB, NPL, GOLM1, HEXIM1, UBE2F, GPC1, UBE2C, ENO3, CD209, NID1, RARRES2, MMP9, PGLYRP2, EGFLAM, PARVA, GRB7, RTN4IP1, FLII, NTRK2, FGFR1, BMP1, FAM177A1, THBS3, CCL18, PLAT, ASPN, VIM, PGF, SERPINA9, ALCAM, TAX1BP3, GLCE, EFNA3, GNRH2, TREM2, SPINT2, KIRREL2, CSF2RB, TPP1, GSTT2B, CNDP1, PNPO, EHBP1, ACAP2, LIMA1, DHX9, CKMT2, RNPC3, NUCB1, CA13, SULT1A3, BMP8B, TBCE, KRT20, CD109, KCNN1, GREM2, RNASE1, PLCG1, FGFBP3, KIAA0319L, CXCL10, ARSA, PNLIP, LGALS3BP, SORCS1, CHFR, HABP4, LMOD1, ELANE, SLIT2, CXCL1, NISCH, NAPG, APOL1, MYSM1, MAPKAPK2, BCL10, ADI1, MAX, NMT1, EPHA1, KPNA1, RBBP5, FLT1, ATP2A3, HYAL1, METTL24, NUDT12, PDXK, CNTNAP2, CHRDL2, CFHR1, IGFBP1, LRRTM4, EDAR, MMP10, TNFAIP6, DNAJC30, GRN, GRAP2, FAM171A1, TP53I11, POMC, PPIL1, ZNF175, SCIN, IMPDH2, ITGA2, FSTL4, PSMA5, PCOLCE, FCRL1, PCBD1, ACBD7, SNUPN, NCF1, EIF2B1, PA2G4, CD1A, DNAJB9, TXNDC12, XPNPEP1, ACSF2, TNFSF14, IL7R, NEGR1, SERPIND1, RPS7, B3GALT6, HAT1, CCT5, DYRK3, LAP3, POR, GAS6, SRL, CPXM1, CD300C, ARID1A, APOC1, LEAP2, ARTN, TALDO1, PLA2G2D, LAMC2, LUM, MSMB, PTH1R, POLM, PCDH10, TOM1L2, IFI16, PSAT1, SFTPB, PFDN2, GJA1, FAM3B, GLRX2, PMM2, C6, CHIA, CLINT1, MGAT4A, PYY, TLR1, GSN, ENG, RNASE6, ARFIP1, FOXJ2, GAPDH, UST, PDGFRL, BIN1, HINT1, PSG7, IL2RA, CD5, PTHLH, CELA3B, RPSA, NT5C, TCL1A, DLG2, CXCL6, TREML2, ASTL, PIK3CG, PLG, PIP, CTSS, GSR, CDKN1B, NAP1L4, PAPPA2, TMEM132D, MAN2B2, HNRNPR, CYB5A, KLK10, CD33, RNASE2, HMGCS2, UAP1, HDGFL1, LCP1, EIF4G2, COL6A3, ARSB, HK1, IL1RN, MAPK13, SPINK1, MAP2K3, MTHFS, MMP1, ARL14, ENGASE, IL5RA, LDLRAP1, RAB6B, RPS10, FGL2, SELL, RAB5A, TNFSF12, C1R, MAPRE1, DCTPP1, SMAP1, CCL8, PMVK, RTN4R, MPG, CCNH, ACP1, UROS, SCGB3A1, PCDHA4, XCL1, GMDS, NOTCH1, GLIPR2, FBP1, TAPBP, PGD, IFNGR1, PPA2, USP21, SPP1, RBP5, BTN3A3, AMY1A, BACH2, ATF6B, HRG, ESD, COLGALT2, CNTN1, PLA2G2E, NID2, TP53I3, CBLN4, DNAJB1, SVEP1, ARHGAP25, DTX3L, CTSZ, LECT2, IQCF1, NT5DC3, NANS, ELMO1, LTBP4, CD72, CPB1, GULP1, APOM, GPCPD1, VNN2, KIR2DL4, CKMT1A, CTSE, B4GALT3, RNASE3, CCDC134, FCER2, LILRB1, CDKN2C, CLEC4G, FAM107A, NMB, MDGA2, SDF2L1, IDH1, PLAUR, LRRC32, TNFRSF1B, MAPRE2, STAP1, HAPLN4, DPEP2, UBE2T, SERPINA1, CTSH, IFNLR1, PPIE, LDHC, SNX4, GRAMD1C, TREM1, CXCL8, MAP2K2, ACY1, SH2D1B, FAM20A, DNAJC17, MMP16, FGFR3, TIMP2, FAP, CUL9, TCP11, FRZB, PRSS27, PRKCI, HSPA13, ALDOB, OPTC, EIF4G3, TCN2, ACP5, GPN1, FSTL3, CST1, SLITRK3, BPIFA2, GDF15, POMGNT2, RNF146, EMC4, PSMB4, PRKCSH, DEFB104A, ALAD, CD8B, GUK1, CPLX1, ASL, LRIG1, MYBPC1, INSL3, ECI2, TRIL, ITIH1, IL17RC, BTNL8, IBSP, A4GNT, B3GNT2, OSMR, QPCT, SIGLEC14, DHX58, IMPDH1, IDO1, SIGLEC12, SCARF2, MPZ, SHANK3, ARG1, DNAJB11, NTNG1, GSS, KRT1, PAWR, CREB3L4, TMPO, SSMEM1, SPINK2, IL18RAP, PSG2, NNMT, SULT1C2, DKK3, ARL2, CLPS, VOPP1, LAG3, SMAD1, SCO2, MANSC1, SEMA3B, CCS, APLP2, GZMK, ENPP2, INHBA, COL9A1, MET, QPCTL, IGFBP7, SPARC, CCL28, ICAM5, SCUBE3, BSG, TPST1, CPA4, CRAT, GPD1L, ACYP2, MGAT4C, IL9, TRIM3, IRAK4, STAMBP, RUNX3, COL11A2, FTL, LINGO1, STAB1, DHX8, RAB31, B4GALT1, GNPDA1, DMKN, MMEL1, SWAP70, DDX19B, CALCB, GPX7, WBP2, DPP7, TNF, SNX1, KCNA10, BTC, AHSG, PSMB1, C1QC, NCMAP, UBXN4, SEMA4A, SCGN, PLA2G12B, CHKB, LY6G6D, STMN1, C1S, SERAC1, SGK3, HADH, STX7, ASRGL1, ARSK, SRGN, ACAT2, CCL1, UGDH, TNC, DNAJB12, TFF3, FOXM1, AGFG1, F2, INSRR, PLTP, TNFRSF18, ENTPD1, NCR1, CTSF, C1QL1, KPNA4, IVD, ROS1, MUC16, CMPK1, TXLNA, SEMA4C, MX1, NCAM2, MATN4, DUSP28, COLEC11, PNP, DCXR, SDF2, ABO, DPY30, PPIG, FBLN1, UBD, CHST12, DDX6, GMNN, S100A3, ACOT13, CCT7, MAGI2, FH, NRXN3, NOTUM, LZIC, PZP, CD177, TPRKB, TF, GBP6, LRRTM2, MDH1, IL12RB1, RBBP4, CEACAM8, LDHA, CDH17, CPOX, ALDH2, NTRK3, FETUB, FABP4, PEF1, ST3GAL6, PSME2, ITIH2, NT5M, FCGR3B, NTRK1, DAG1, SERPINA5, RAET1G, RNF8, ADAMTS13, PSMD4, MMP3, HAVCR1, TNNT2, HGFAC, OLR1, MICB, GFRAL, PCSK9, EPHA7, ARF4, CCL5, PPP2R5A, SH3BGRL3, LRP4, DBNL, GLP1R, ABHD10, LEP, GNPTG, TNFRSF8, MUC1, SEMA4D, CFH, SLPI, FOLR3, RPL12, CADM1, ERAP2, CYB5R1, PPP1R1A, IL18BP, ST6GALNAC6, DSC2, MBL2, PCYOX1L, SORD, XXYLT1, PTPRU, JUN, PDCD6IP, MFNG, GSTA4, MCEE, OGN, ATXN3, CP, IRF2, LYZ, MXRA7, UROD, IHH, GZMM, COCH, GPR135, PAK4, SHBG, GSTM3, NUP210L, SMOC2, CRYZ, WFIKKN1, CD86, VPS25, MST1, ENPP7, APMAP, HS6ST1, PRSS2, DLK1, HEBP1, EIF1B, AKR1C4, ITIH3, SECTM1, SH3GLB2, APOA5, PDCD6, SAA1, TPSB2, ATOX1, HBEGF, A2ML1, DNAJB14, ALDOC, ACADSB, COLEC12, LRRC4B, F13B, S100A16, PTK2B, ALDH3A1, LRP12, IGFBP4, FBL, STAT6, DECR2, A1BG, COL6A1, NEDD9, TAGLN, PDCD1LG2, JARID2, B3GAT3, RGS18, HSPA1L, WFIKKN2, ADAM23, ECM1, LYVE1, PMEL, MICA, EGFR, PATE4, GALE, CLEC11A, HSPG2, CELA2A, GFRA2, JAM3, CD69, DKKL1, REG3A, DCUN1D1, GHDC, LRP10, SCARF1, SORT1, CCL16, TTL, NPTX1, IL16, GSTM1, AKR1B1, RARRES1, CD200R1, C7, OVCA2, PLD3, CD160, MYNN, PENK, TMEFF1, SEC22A, ARL3, NPDC1, MFGE8, ANGPTL3, KIAA1549L, KRT5, GLUL, SERPINI2, MAPKAPK3, SPOCK3, FKBP6, GREM1, PSG3, OSTM1, CAMK2B, LIFR, GNS, IL2, PLXNA4, SLC22A16, IFNAR1, NTM, ANGPT1, ALKBH3, GBP2, TNFSF8, ADH1C, FCN2, SIRPG, LY75, LGALS9, CRP, EPHA2, GP6, IL1RAP, KDR, HDHD3, ANTXR2, BPNT1, PCYOX1, SBDS, CPQ, CLEC12A, C5, IL6ST, IL18R1, KLK13, PILRA, KERA, AIF1L, CNTFR, SEMA6A, WIF1, NDST1, KCNMB3, CRNN, PPID, RAB1A, SIRPB1, BCAM, LGR4, NUDT5, CREG1, ANKRD27, MRAS, IL11RA, FLRT2, ALDH6A1, CDNF, KIAA0040, TST, NACA, NUP210, ISG15, SPHK2, APCS, CST2, PSAPL1, GRAP, REG3G, PIGR, ST13, BTG2, C9, HEXIM2, ALPP, SATB2, PSMB9, PSAP, RHOC, CAPG, RAB17, CPM, NPTX2, JMJD6, ARHGEF25, NPPA, PLEK, AGRN, EBI3, AMIGO2, MIA, ASGR1, SERPINB5, PSG5, UNC5D, CFHR4, AKT2, MANEA, TNR, RACGAP1, NOTCH3, MYCT1, GORAB, FN1, AP2A2, EPHA5, VWA2, CRHBP, WFDC5, CGA, CHL1, GGPS1, ATP1B3, PRSS22, CMBL, ADAMTS5, RET, CPLX2, MYZAP, STX6, LILRB4, SAT2, VAV1, NADK, FBP2, UTS2, BCAN, F11, TBC1D5, CSF3R, PEX14, SULT2A1, SPARCL1, TNFSF4, UPP1, NEU1, DARS2, ADGRF5, HS3ST3B1, CCL17, PARP1, ADGRE2, ACVRL1, GNAI3, ERO1B, TIMP3, CLPSL2, SPSB1, DNAJC27, REG1B, NUDT2, METAP1, RGS5, P4HB, DUSP13B, PDGFD, NCAM1

Column: medi-104-e45093-s001.xlsx-异质性和多效性格式保存版-Table_S2_Mendelian_randomization_results_of_plasma_protein_and_Duodenal_ulcer; medi-104-e45093-s001.xlsx-Table_S3-Unnamed_1; medi-104-e45093-s001.xlsx-Table_S4-Table_S4_Steiger_Filtering_of_Plasma_Proteins_and_Duodenal_Ulcers; medi-104-e45093-s001.xlsx-Table_S5-Table_S5_Bayesian_co-localization_analysis_on_eleven_potential_causal_proteins; medi-104-e45093-s001.xlsx-Table_S10-Table_10_Summary_of_the_Pharmaceuticity_and_Drug_Development_of_Plasma_Proteins_Related_to_Duodenal_Ulcer; and 1 more
Genes (11): GOLM1, IL6ST, DPEP2, SEMA6A, REG1B, FLT4, IL1R1, IGSF3, QSOX2, FAM3D, EPHB4
